Paper: PMC11128861
Gene lists read by software from the paper's tables and supplementary files (Rummagene). Names were converted to human gene symbols, whatever the organism studied; row order is not kept.

Column: main.nxml-Table_2-Barriers; main.nxml-Table_3-Variables; main.nxml-Table_5-Challanges
Genes (10): C4A, C5, C12orf57, C2, C6, C9, C3, C7, SUPT20H, PLAC8

Column: main.nxml-Table_11-Variables
Genes (8): C3, C7, C12orf57, C5, C4A, PLAC8, SUPT20H, C6
